Paper: PMC3929051
Source: Rummagene, which extracts columns of genes from supplementary tables. Genes are given as human symbols even where the study used another organism, and not in the table's order.

Column: 11033_2013_Article_2940.nxml--BTA
Caption: A cluster of signals reflecting strong evidence of selection was observed also in BTA**1**  List of candidate genes for genomic regions presenting the most extreme peaks in dairy and beef breedsABCG2PDGFRACDS2LAP3SRC
Genes (5): CTNNBL1, KIT, LCORL, NCAPG, PKD2

Column: 11033_2013_Article_2940.nxml--Candidate_gene
Genes (5): ABCG2, CDS2, LAP3, PDGFRA, SRC
